Paper: PMC11629582
Source: Rummagene, which extracts columns of genes from supplementary tables. Genes are given as human symbols even where the study used another organism, and not in the table's order.

Column: mmc1.docx-1-Gene
Genes (5): CCL2 GAPDH IL6 NPPA NPPB

Column: mmc2.xlsx-磷酸化位点-Gene_names
Genes (1991): AAK1 AAMDC ABCA2 ABCB1 ABCC5 ABCF1 ABHD2 ABI2 ABI3 ABL2 ABLIM1 ABLIM2 ABLIM3 ABR ABRA ACACA ACAP2 ACD ACIN1 ACLY ACO2 ACSS2 ACTN2 ADAM9 ADAMTSL3 ADCY6 ADCY9 ADD1 ADD2 ADD3 ADGRA2 ADGRA3 ADGRG7 ADGRL2 ADRB1 ADRB2 ADRM1 AFAP1L1 AFDN AFF1 AFF4 AGFG1 AGO2 AGTPBP1 AHCTF1 AHDC1 AHNAK AHSG AIFM1 AK1 AKAP1 AKAP11 AKAP12 AKAP13 AKAP6 AKAP8 AKT1 AKT1S1 ALDOA ALDOC ALG3 ALKBH5 ALPK2 ALPK3 ALS2 AMER1 AMFR AMOTL1 AMOTL2 AMPD3 ANK2 ANK3 ANKHD1 ANKIB1 ANKLE2 ANKRD13D ANKRD17 ANKRD2 ANKRD26 ANKS1A ANTXR1 ANXA6 AP3B1 AP3D1 APBA1 APBB1IP APC APOBEC2 APOL1 APPL1 AQP1 AQP7 ARAF ARAP1 ARFGAP1 ARFGAP2 ARFGEF1 ARFGEF2 ARFIP1 ARHGAP1 ARHGAP10 ARHGAP12 ARHGAP17 ARHGAP21 ARHGAP23 ARHGAP24 ARHGAP27 ARHGAP29 ARHGAP31 ARHGAP35 ARHGAP45 ARHGAP5 ARHGEF11 ARHGEF12 ARHGEF15 ARHGEF17 ARHGEF2 ARHGEF40 ARHGEF6 ARHGEF7 ARID1A ARK2N ARL16 ARL6IP4 ARMCX2 ARMCX3 ARRB1 ARVCF ASAP1 ASAP2 ASMTL ASXL2 ATAD1 ATAD3A ATF2 ATF7IP ATG2B ATG9A ATN1 ATP11A ATP13A3 ATP1A2 ATP1A3 ATP2A2 ATP2B4 ATP5PB ATP5PO ATP8A1 ATRX ATXN1 ATXN1L ATXN2 ATXN2L ATXN3 BABAM1 BACH1 BAG3 BAG6 BAIAP2L1 BAZ1B BBLN BBS10 BCAM BCAR1 BCKDHA BCKDK BCL10 BCL2L13 BCL6 BCL7B BCL7C BCL9L BCLAF1 BCLAF3 BCR BEST1 BIN1 BIN2 BIRC6 BLOC1S3 BLTP1 BLTP3A BLTP3B BMP2K BNIP2 BNIP3 BOD1L1 BORCS5 BORCS6 BRAF BRAP BRD1 BRF1 BSG BUD13 BYSL BZW1 C10orf71 C11orf96 C1orf198 C1orf21 C1orf35 C1orf52 C1orf56 C2CD2L C2CD4C C2CD5 C9orf78 CAAP1 CACNA1C CACNB2 CADPS CALD1 CALU CAMK2B CAMK2D CAMSAP1 CAMSAP2 CANX CAP2 CAPZB CARHSP1 CARMIL1 CASC3 CASKIN2 CAST CASZ1 CAV1 CAV2 CAVIN1 CAVIN2 CAVIN3 CAVIN4 CBLB CBX3 CBX5 CBX6 CCAR2 CCDC141 CCDC25 CCDC6 CCDC8 CCDC82 CCDC85A CCDC86 CCDC9 CCDC92 CCDC9B CCND2 CCNL1 CCNT2 CCNY CCNYL1 CCR1 CCSER2 CD248 CD276 CD2AP CD2BP2 CD44 CD99 CDC42BPB CDC42EP2 CDC42EP3 CDC42EP4 CDH19 CDH2 CDK12 CDK13 CDK14 CDK16 CDK17 CDK18 CDKN1A CDKN1B CDKN2AIP CDS2 CDV3 CEBPZ CENPA CENPC CENPF CEP170 CEP170B CEP43 CEP68 CERS2 CERT1 CFAP43 CGNL1 CHAMP1 CHCHD3 CHD4 CHD7 CHGB CHLSN CHM CHMP2B CHMP3 CHMP5 CHRM2 CIC CILP2 CIRBP CIRSR CKAP5 CKM CKMT2 CLASP1 CLASP2 CLEC14A CLGN CLIC6 CLINT1 CLIP1 CLIP2 CLMN CLN3 CLNS1A CLUH CMKLR1 CMYA5 CNKSR3 CNN3 CNNM3 CNOT12 CNOT2 COBL COBLL1 COIL COL16A1 COL4A2 COPB2 COPS3 CPEB3 CPEB4 CPLX1 CPNE3 CPNE5 CPSF4 CPSF7 CPT1B CRIP2 CRK CROCC CRTC2 CRTC3 CRYAB CRYBG3 CSDC2 CSDE1 CSNK1A1 CSNK1D CSNK1E CSNK1G3 CSRP1 CSRP3 CSTF2 CSTF2T CSTF3 CTNNA1 CTNNA3 CTNNB1 CTNNBL1 CTNND1 CTNND2 CTPS2 CTR9 CTTN CTTNBP2NL CTU2 CUX1 CWC22 CXADR CXorf38 CYB561 CYBRD1 CYCS CYLD CYTH4 DAPK2 DAPK3 DARS1 DAXX DBN1 DBNDD2 DBNL DBR1 DCAF10 DCAF13 DCAF5 DCAF6 DCAF8 DCBLD2 DCLK1 DCLK2 DCP1A DDA1 DDB2 DDHD1 DDX10 DDX20 DDX21 DDX24 DDX41 DDX42 DDX51 DDX54 DDX55 DEK DENND1A DENND2B DENND2C DENND4A DENND4C DENND5A DES DFFA DGCR8 DHCR7 DHX16 DHX29 DHX57 DIDO1 DIS3L2 DKC1 DLC1 DLD DLG1 DLGAP4 DMD DMTN DMXL1 DNAAF1 DNAJB11 DNAJB6 DNAJC1 DNAJC17 DNAJC2 DNAJC21 DNAJC6 DNM1L DNM3 DNPH1 DOCK1 DOCK2 DOCK5 DOCK6 DOCK7 DOCK9 DOK3 DOK7 DOP1B DOT1L DPF2 DPYSL2 DPYSL3 DSC2 DSG2 DSP DST DTD1 DTNA DTNB DVL3 DYNC1H1 DYNC1I1 DYNC1I2 DYNC1LI1 DYNC1LI2 DYRK1A DYRK2 EAF1 EBAG9 EDC3 EDC4 EEA1 EEF1B2 EEF1D EEF2 EEF2K EFHD2 EGFR EHBP1 EHBP1L1 EHD2 EIF1AD EIF2A EIF2B5 EIF2S2 EIF3B EIF3G EIF3K EIF4B EIF4E2 EIF4EBP1 EIF4EBP2 EIF4EBP3 EIF4G1 EIF4G2 EIF4G3 EIF5B ELAC2 ELF1 ELMO1 EMCN EMD EMILIN3 EML1 EML4 ENAH ENTR1 EP300 EPB41 EPB41L1 EPB41L2 EPB41L3 EPC2 EPHA2 EPN2 EPRS1 EPS15 EPS15L1 EPS8 ERBB2 ERBIN ERC1 ERCC5 ERICH1 ERRFI1 ESAM ESYT2 ETFA ETV6 EVA1B EVI2B EVL EXO5 EXOC1 EXOC4 EXOC5 EYA1 EYA4 F2R F9 FAM193A FAM219A FAM234A FAM53C FAM76B FARP1 FARP2 FAT4 FBLN1 FBLN2 FBN1 FBXL20 FBXO16 FBXO31 FBXO42 FBXW9 FCHO2 FERMT2 FETUB FGA FGD3 FGD4 FHIP1B FHL2 FHOD3 FILIP1 FILIP1L FIP1L1 FKBP15 FKBP5 FLCN FLII FLNA FLNC FLOT1 FLT1 FN1 FNBP1 FNBP1L FNBP4 FNTA FOSL1 FOSL2 FOXC1 FOXC2 FOXE3 FOXJ2 FOXJ3 FOXK1 FOXK2 FOXO3 FRMD3 FRMD8 FRMPD3 FRS2 FRY FSBP FSTL3 FTH1 FUBP1 FUNDC1 FUNDC2 FXR1 FXR2 FXYD1 FYN G3BP1 GAB1 GAB2 GAK GALNT6 GAP43 GAPDH GAPVD1 GATA6 GATAD2A GATAD2B GATC GBF1 GCFC2 GEMIN5 GFPT1 GFPT2 GIGYF2 GIT1 GIT2 GJA1 GLCCI1 GLCE GLRX GNG12 GNL1 GOLGA1 GOLGA2 GOLGA3 GOLGA4 GOLGB1 GOLIM4 GORASP2 GPAM GPATCH2 GPATCH4 GPATCH8 GPHN GPI GPN1 GPR155 GPRC5B GPRIN3 GPS1 GPSM3 GRAMD1A GRAMD2B GRAMD4 GRB10 GRIPAP1 GSE1 GSK3A GSK3B GTF2F1 GTF3C1 GTF3C2 GTF3C4 GTPBP1 GYS1 H2AX HABP4 HACD3 HADHA HAUS7 HAX1 HBP1 HCN4 HDAC1 HDAC2 HDAC4 HDAC5 HDAC7 HDGF HDGFL2 HDLBP HEATR3 HECTD1 HECW2 HELLS HERC1 HERC2 HEXIM2 HIRIP3 HIVEP2 HLA-A HLA-B HMCN2 HMGA1 HMGN1 HMGN3 HNRNPA1 HNRNPA2B1 HNRNPA3 HNRNPC HNRNPD HNRNPDL HNRNPK HNRNPL HNRNPU HNRNPUL2 HOMER3 HRC HSF1 HSP90AA1 HSP90AB1 HSP90B1 HSPA12B HSPA5 HSPB1 HSPB3 HSPB6 HSPB7 HSPB8 HSPBP1 HSPG2 HTATSF1 HTR7 HTT HUWE1 ICA1 ICE1 IFI16 IGF2BP2 IGF2R IGFBP1 IGFBP5 IL12B IL1RAP IL6ST ILDR2 ILF3 IMMT INF2 INPP4B INPP5D INPP5J INTS1 INTS10 IQSEC1 IRAG1 IRF2BP1 IRF2BP2 IRF2BPL IRF6 IRS1 IRS2 IRX3 IRX5 ITCH ITGA5 ITGAV ITIH2 ITPRID2 ITSN1 ITSN2 IWS1 JARID2 JCAD JDP2 JMJD1C JMY JPH1 JPH2 JPT1 JUND JUP KALRN KANK1 KANK2 KANK3 KANSL1 KBTBD11 KCNB2 KCNH2 KCNJ8 KCNQ1 KCTD12 KDM1A KDM2A KHDRBS1 KHSRP KIAA1143 KIAA1191 KIAA1217 KIAA1671 KIDINS220 KIF13A KIF13B KIF1A KIF1B KIF1C KIF21A KIF5B KLC1 KLC2 KLC4 KLF6 KLHDC4 KLHL25 KLHL31 KLHL9 KMT2A KMT2D KNG1 KPNA3 KPNA4 KRI1 KSR1 KTN1 L1CAM LARP1 LARP1B LARP4 LARP4B LARP6 LARP7 LASP1 LATS1 LBH LCP1 LDB3 LDHB LEMD2 LEMD3 LENG1 LEO1 LGALS1 LGALS3BP LIMA1 LIMCH1 LIMD1 LIN37 LIPE LMCD1 LMNA LMNB2 LMO7 LMOD1 LMOD2 LMTK2 LNPEP LONRF1 LPIN1 LPIN2 LPIN3 LPP LRBA LRCH1 LRCH4 LRIG1 LRP1 LRRC10 LRRC47 LRRC8C LRRFIP1 LRRFIP2 LRWD1 LSG1 LSM11 LSM14A LSP1 LUC7L3 LURAP1 LUZP1 LYN MACF1 MADD MAF1 MAGED2 MAGI1 MAML1 MAP1A MAP1B MAP1S MAP2 MAP2K2 MAP3K3 MAP3K5 MAP3K7 MAP4 MAP4K4 MAP4K5 MAP7D1 MAPK1 MAPK14 MAPK3 MAPK8IP3 MAPRE2 MAPT MARCKS MARCKSL1 MARK1 MARK3 MARVELD2 MAST2 MAST3 MAST4 MATR3 MAVS MB MB21D2 MBD2 MBP MCC MCCC1 MCF2L MCM2 MCM3 MCM3AP MCRIP1 MCRIP2 MCRS1 MDC1 MDH1 MDN1 MECP2 MED1 MED24 MED26 MEF2A MEF2C MEF2D MEPCE METTL22 MFAP1 MFF MFGE8 MFSD11 MFSD6 MGRN1 MIA3 MIB2 MICAL2 MICAL3 MICALL1 MID1 MIDEAS MIEF1 MIGA2 MINDY1 MINK1 MIOS MKNK1 MLF2 MLIP MMGT1 MNAT1 MOGAT2 MON1A MON1B MORC2 MPHOSPH8 MPLKIP MPP2 MPRIP MRC2 MRGBP MRPS16 MRPS17 MRTFA MSH6 MSRB2 MTCL1 MTDH MTFR1 MTFR1L MTMR2 MTMR3 MTMR6 MTMR9 MTOR MTRES1 MTSS1 MTSS2 MTUS1 MTUS2 MTX3 MUC16 MVB12A MVD MVP MXRA5 MXRA7 MYBBP1A MYBPC3 MYCBP2 MYCT1 MYEF2 MYH10 MYH11 MYH14 MYH4 MYH6 MYH7 MYH9 MYL2 MYL3 MYLK MYLK3 MYO18A MYO18B MYO9B MYOM1 MYOM2 MYOM3 MYOZ1 MYOZ2 MYPN MYZAP NAA15 NAB2 NACA NAF1 NAP1L4 NASP NAV1 NBEA NBEAL2 NBR1 NCAN NCK1 NCK2 NCKAP5L NCOA3 NCOA7 NCOR1 NCOR2 NDE1 NDRG1 NDRG2 NDRG3 NDRG4 NDUFB11 NDUFB7 NDUFV3 NEBL NEDD1 NEFM NEK1 NEK9 NELFE NEMF NES NEXN NF1 NFATC2 NFATC2IP NFIA NFIB NFIC NFIX NGFR NHERF1 NHERF2 NHSL1 NHSL2 NIBAN1 NIBAN2 NIPBL NKAP NLRX1 NMD3 NMNAT1 NMT1 NOB1 NOL3 NOL8 NONO NOP2 NOP56 NOP58 NOS3 NOTCH2 NPM1 NPPB NR2C2 NR2F6 NR3C2 NRAP NRBP2 NRDC NSMCE3 NSRP1 NSUN2 NUAK1 NUBP1 NUCB1 NUCKS1 NUDC NUDT9 NUFIP2 NUMA1 NUMB NUP155 NUP214 NUP88 NUP98 OBSCN OBSL1 OCIAD1 OGA OGDH OGFR OLFML2A OPTN OSBP OSBPL11 OSBPL3 OSBPL6 OSBPL9 OSTF1 OSTM1 OTUD1 OTUD4 OTUD7B OXSR1 PA2G4 PABIR1 PABIR2 PACS1 PACS2 PACSIN1 PACSIN3 PAG1 PAIP1 PAK1 PAK2 PALLD PALM PALM2AKAP2 PALMD PANK2 PANK4 PARD3 PARG PARK7 PARN PARVA PATL1 PAWR PAXBP1 PBDC1 PBX2 PCBP1 PCBP2 PCDH1 PCDH18 PCDH7 PCF11 PCGF6 PCIF1 PCM1 PCNP PCNT PCSK9 PCYT1A PCYT2 PDAP1 PDCD4 PDCD5 PDCL PDE1C PDE2A PDE3A PDE4D PDHA1 PDLIM2 PDLIM3 PDLIM4 PDLIM5 PDS5A PDS5B PDZD2 PDZD8 PEA15 PEAK1 PEAR1 PEBP1 PECAM1 PELP1 PERM1 PEX1 PEX19 PFDN4 PFKFB2 PFKM PFKP PGAM1 PGM1 PGM2L1 PGM3 PGM5 PGRMC1 PGRMC2 PHACTR2 PHACTR4 PHB1 PHB2 PHC3 PHF10 PHF2 PHF8 PHIP PHKA1 PHKB PHLDB1 PHLDB2 PHRF1 PI4K2A PI4KA PI4KB PIAS1 PIEZO1 PIP4K2B PIP4P2 PITPNM2 PITX3 PJA2 PKD2 PKM PKN1 PKN2 PKNOX1 PKP2 PKP4 PLA2G4A PLCD3 PLCL1 PLCL2 PLEC PLEKHA2 PLEKHA3 PLEKHA5 PLEKHA6 PLEKHA7 PLEKHF1 PLEKHF2 PLEKHG1 PLEKHG2 PLEKHG5 PLEKHO2 PLIN1 PLIN4 PLN PLPP3 PLPP7 PLXDC2 PML PMM1 PNKP PNN PNPLA2 PNPLA6 POGZ POLM POLR1A POLR1F POLR2A POLR2M POP1 POPDC1 POPDC2 PPAN PPFIA1 PPFIBP1 PPHLN1 PPID PPIG PPIP5K1 PPIP5K2 PPL PPM1A PPM1B PPM1J PPM1K PPME1 PPP1R10 PPP1R12A PPP1R12B PPP1R12C PPP1R13L PPP1R14A PPP1R1C PPP1R26 PPP1R37 PPP1R3A PPP1R3D PPP1R7 PPP1R9B PPP2R5A PPP2R5D PPP4R3A PPP6R1 PPP6R3 PRAG1 PRAM1 PRCC PRICKLE1 PRKAA1 PRKAB1 PRKAB2 PRKAG2 PRKAR1A PRKAR1B PRKAR2A PRKAR2B PRKCA PRKCD PRKCH PRKD1 PRKD3 PRKRA PROB1 PRP4K PRPF3 PRPF31 PRPF38B PRPF40A PRPF40B PRPH PRR12 PRR33 PRRC2A PRRC2B PRRC2C PSD3 PSIP1 PSMA3 PSMB5 PSMB6 PSMD1 PSMD2 PTBP3 PTDSS1 PTDSS2 PTGES3L PTK2 PTPN1 PTPN11 PTPN12 PTPN3 PTPRC PTPRK PUM1 PUM2 PURB PUS1 PVR PWP1 PWWP2A PXN QSER1 RAB11FIP1 RAB11FIP5 RAB12 RAB2B RAB3IL1 RAB44 RAB8A RABEP1 RABEP2 RABGAP1 RABGAP1L RABGEF1 RABL6 RAD21 RAD23A RAD23B RAF1 RALBP1 RALGAPA1 RALGAPA2 RALGAPB RALGPS2 RALY RANBP10 RANBP2 RANBP3 RAP1GAP2 RAPGEF1 RAPGEF2 RARS2 RASA3 RASAL2 RASGRP2 RASIP1 RB1 RB1CC1 RBBP6 RBL2 RBM10 RBM12 RBM12B RBM14 RBM15 RBM17 RBM20 RBM25 RBM26 RBM34 RBM39 RBM4 RBM5 RBM6 RBM8A RBMX2 RBSN RCOR1 RCOR3 RCSD1 RELCH REPS1 RER1 RERE RETREG3 RFTN1 RFX1 RFX4 RGCC RGL2 RGS3 RHBDF1 RIC8A RICTOR RIF1 RILP RILPL1 RIN1 RING1 RIOK1 RIPOR1 RMDN3 RNASEH1 RNF111 RNF113A RNF139 RNF20 RNF4 ROCK1 ROCK2 RPIA RPL10A RPL22L1 RPL3L RPLP2 RPRD1A RPRD1B RPRD2 RPS3 RPS3A RPS6 RPS6KA3 RPS6KA4 RPTOR RRAD RRAS2 RRP12 RSF1 RSL1D1 RSRC2 RTKN RTN4 RUNX1 RUSC2 RYR2 RYR3 S100A9 SAC3D1 SAFB SAMD4A SAMD4B SAMSN1 SARS2 SART1 SASH1 SCAF1 SCAF11 SCAF8 SCAMP2 SCFD1 SCG2 SCN5A SCN7A SCRIB SDC4 SEC16A SEC22B SEC31A SEC61B SEC62 SELENOP SEMA4C SEMA4D SEMA6D SENP7 SEPTIN5 SEPTIN7 SEPTIN9 SERBP1 SERINC1 SERPINA10 SERPINC1 SF1 SF3A1 SF3B1 SFSWAP SGCA SGK3 SGSM1 SGTA SGTB SH2D4A SH3BGR SH3BP4 SH3BP5L SH3D19 SH3KBP1 SH3PXD2A SH3RF2 SHANK3 SHARPIN SHB SHC1 SHROOM3 SHROOM4 SIK3 SIPA1 SIPA1L2 SIPA1L3 SIRT2 SLAIN2 SLC12A4 SLC12A7 SLC16A1 SLC16A7 SLC20A2 SLC25A11 SLC25A20 SLC25A46 SLC29A2 SLC2A13 SLC2A4 SLC38A1 SLC39A10 SLC4A1AP SLC4A2 SLC4A3 SLC4A4 SLC4A7 SLC7A14 SLC8A1 SLC9A1 SLK SLTM SLU7 SMARCA2 SMARCA4 SMARCA5 SMARCAD1 SMARCC1 SMARCC2 SMC3 SMC4 SMCR8 SMG1 SMG6 SMG9 SMIM1 SMIM13 SMN1 SMPX SMTN SMTNL2 SNAP23 SNCG SNIP1 SNRK SNRNP200 SNRNP70 SNTA1 SNTB1 SNTB2 SNW1 SNX16 SNX17 SNX24 SOD1 SOD3 SON SORBS1 SORBS2 SORBS3 SORT1 SOS1 SP1 SP100 SP3 SP4 SPAG9 SPARCL1 SPATS2L SPECC1L SPEG SPEN SPG21 SPHKAP SPIDR SPP1 SPTAN1 SPTB SPTBN1 SPTBN4 SQOR SQSTM1 SRC SRCAP SRF SRL SRP72 SRPK1 SRPK2 SRPK3 SRRM1 SRRM2 SRRM5 SRRT SRSF1 SRSF10 SRSF11 SRSF2 SRSF4 SRSF6 SRSF9 SSB SSBP3 SSH3 SSPN SSRP1 STARD10 STARD13 STAT1 STAU1 STAU2 STBD1 STIM1 STK10 STK11IP STK3 STK32C STK39 STMN1 STRIP1 STRIP2 STRN STRN3 STRN4 STT3B STUB1 STX12 STX4 STX7 SUB1 SUCLA2 SUDS3 SUFU SUGP2 SUN2 SUPT6H SUPT7L SUPV3L1 SVIL SYDE1 SYMPK SYN1 SYNE1 SYNE2 SYNJ1 SYNM SYNPO SYNPO2 SYNPO2L SYNRG SZRD1 SZT2 TAB1 TAB2 TACC1 TACC2 TAF12 TAF15 TAF6 TAGLN TAGLN2 TAMALIN TANC1 TANC2 TAOK1 TAOK3 TASOR TAX1BP1 TAX1BP3 TBC1D1 TBC1D10B TBC1D15 TBC1D17 TBC1D2 TBC1D22B TBC1D25 TBC1D2B TBC1D4 TBC1D5 TBC1D9B TBKBP1 TBX2 TBX3 TCAP TCEA1 TCEAL3 TCF12 TCF4 TCOF1 TCP1 TENM2 TERF2IP TEX2 TFE3 TFEB TFG TFIP11 TGFB1I1 TGOLN2 TGS1 THAP12 THOC1 THOC5 THRAP3 THSD4 THUMPD1 TIAM2 TIMM8A TIPE2 TJAP1 TJP1 TJP2 TLE3 TLK1 TLN1 TLN2 TMEM134 TMEM230 TMEM245 TMEM40 TMEM51 TMEM94 TMF1 TMPO TMX1 TMX4 TNC TNFAIP1 TNIK TNIP1 TNNI1 TNNI3 TNRC6B TNS1 TNS2 TNS3 TOE1 TOM1 TOM1L2 TOMM20 TOMM70 TOP2B TOR1AIP1 TP53BP1 TP53BP2 TPCN1 TPD52L2 TPI1 TPM1 TPMT TPPP TRA2A TRAFD1 TRAK1 TRAM1 TRAPPC10 TRAPPC12 TRAPPC14 TRAPPC8 TRAPPC9 TRIM16 TRIM2 TRIM24 TRIM25 TRIM28 TRIM44 TRIM54 TRIO TRIOBP TRIP10 TRIP12 TRMT2A TRPM7 TRPS1 TRPT1 TSC2 TSC22D3 TSC22D4 TSFM TSHZ2 TSLIG2 TSPYL2 TTBK2 TTC28 TTC33 TTC7B TTN TTYH2 TUT4 TXLNB TXLNG TXNL1 U2AF2 UBA1 UBAP2L UBE2E2 UBE2E3 UBE2O UBE2V1 UBE4B UBFD1 UBL7 UBR4 UBXN1 UBXN2B UBXN4 UBXN6 UGP2 UHRF2 UIMC1 ULK1 UNC13B UNC13D UNC80 UNC93B1 UNK UPF1 UPF2 UQCRC2 URI1 USO1 USP10 USP14 USP15 USP16 USP20 USP24 USP32 USP34 USP39 USP47 USP5 USP6NL USP7 USP8 USP9X UTP14A UTP18 UTP20 UTRN VASP VCAN VCL VCP VCPIP1 VDAC1 VDAC2 VEZT VIM VIRMA VLDLR VPS13D VPS26A VPS26B VPS4A VPS4B VPS50 VPS54 VSIR VWCE WAPL WASHC2C WDR20 WDR26 WDR44 WDR48 WDR55 WDR62 WFS1 WIPF1 WIPF2 WIPF3 WIZ WNK1 WNK2 WRAP53 WRNIP1 WTAP WWC3 WWP2 XIRP1 XIRP2 XPC XPO4 XPO6 XPR1 XRCC1 XRN2 YAP1 YBX1 YBX3 YTHDC2 YY1 ZBTB20 ZBTB38 ZBTB7A ZC3H11A ZC3H12C ZC3H13 ZC3H15 ZC3H18 ZC3H4 ZC3H8 ZC3HAV1 ZC3HC1 ZCCHC2 ZDHHC20 ZDHHC5 ZDHHC8 ZEB1 ZEB2 ZFAND5 ZFC3H1 ZFP36 ZFP36L1 ZFP36L2 ZFPM1 ZFR ZFYVE16 ZFYVE19 ZHX3 ZKSCAN1 ZMYM4 ZMYND8 ZNF106 ZNF135 ZNF148 ZNF185 ZNF251 ZNF281 ZNF318 ZNF358 ZNF446 ZNF469 ZNF479 ZNF503 ZNF521 ZNF639 ZNF677 ZNF687 ZNF768 ZNF804A ZNF830 ZNRF2 ZRANB2 ZSCAN18 ZYX ZZEF1
